Paper: PMC11756875
Gene lists read by software from the paper's tables and supplementary files (Rummagene). Names were converted to human gene symbols, whatever the organism studied; row order is not kept.

Column: cc9-7-e1201-s001.pdf-4-SUOX
Genes (37): ACYP2 ARL11 ATOX1 C5 CBR1 CERT1 CHCHD10 CRYBB1 CSRP3 CYRIB DNASE1L2 ECM1 ENPP5 ERH FAP FURIN GHRL GSTP1 HSPA1A IL1R1 IL1RN ITIH2 LEMD1 MAP1LC3A MCEE MCL1 NDUFV2 NPNT PARVA PPP1R1A SELENOW SNRPG SRA1 STX4 SUMF2 TRA2B TTN

Column: cc9-7-e1201-s001.pdf-5-ATP5J
Genes (45): ABHD14A ACTN2 ADAM10 ADAMTS13 ADAMTS6 AFM ARHGAP1 ASGR1 BAGE3 BPNT1 CDH3 CST4 DBI ENO3 FH FTL GABARAP GABARAPL1 HDGFL3 HSPA1A HSPA8 IL19 ITGB7 KLKB1 MB NPS NUDT5 NXPH1 PANK3 PCSK2 PCYOX1 PDIA6 PEA15 PEAR1 POMGNT1 RANBP3 SPINK1 STX12 STX8 TMPO TNFRSF1B TNNI2 TRAF1 UBE2E1 VTI1B

Column: cc9-7-e1201-s001.pdf-6-SUMO2
Genes (44): A1BG AIF1L AKR1A1 ATRN B4GALT2 CALB2 CLEC3B CNN2 COTL1 CRISP2 CRTAC1 CXCL9 EGF FKBP6 HERC5 HSPA1A HSPA1B HSPB6 IDI1 ILF3 ITIH1 LONP1 MLF1 MSMB NCMAP NR1H2 NUDC NUDT9 OIT3 PCDH9 PCDHGA12 PELO RBFOX2 RBP5 SDC3 SDF2L1 SEMA6C SERPIND1 SIRPB2 SRSF7 TNFRSF13C TNFRSF1B TNNT2 TXNDC12

Column: cc9-7-e1201-s001.pdf-7-PDHX
Genes (46): ALKAL2 AMH APOA1 APOM ARHGAP36 ASPN ATP1B2 B3GNT2 BOLA3 BTD C14orf93 C6 CAPG CCL23 CHFR CLSTN3 COMT CPQ DARS1 FBXL4 FLT4 FN1 FSTL3 HDGF HS3ST5 IDI2 INA KDR LY6G6C MZF1 NAALADL1 NAGPA NAP1L1 NAT1 NPFF PGLYRP2 REG3G SERPINA7 SOD2 SPOCK1 SUB1 SULF2 TFRC TMEM132D TPMT VAV3

Column: cc9-7-e1201-s001.pdf-9-Gene
Genes (11): CARD8 DOCK8 HYOU1 MS4A1 NOD2 STAT3 STING1 TAOK2 TMPRSS15 TNFRSF11A TNFRSF6B
